Gene lists read by software from the paper's tables and supplementary files (Rummagene). Names were converted to human gene symbols, whatever the organism studied; row order is not kept.

Genes (45): ACAT2 ADGRE5 ADIPOQ AHCY ALDH18A1 AUP1 BAX C3 CPPED1 DCD DDX6 DNAJC5 DSP DTX3L ELANE ERG28 FBXO7 FIS1 GCN1 GOT1 GPLD1 GRPEL1 KCNK6 LAMTOR2 LPGAT1 LRRC47 LRTM3 MIF MYH8 PEBP1 PLGRKT POTEJ PRKAR1A PSMB4 S100A9 SDHC SH3BGRL SLC35A4 SUGT1 SVEP1 TMEM179B TMPPE TMSB4X VNN1 YIPF6
Column: JEX2-4-e70102-s001.docx-4-gene_symbol

Paper: PMC12703047
